Paper: PMC12106676
Gene lists read by software from the paper's tables and supplementary files (Rummagene). Names were converted to human gene symbols, whatever the organism studied; row order is not kept.

Column: 41598_2025_2861_MOESM1_ESM.docx-4-Variables; 41598_2025_2861_MOESM1_ESM.docx-5-Variables; 41598_2025_2861_MOESM1_ESM.docx-6-Variables
Genes (6): C4A, C7, C5, C3, C2, C6
